Paper: PMC9015428
Gene lists read by software from the paper's tables and supplementary files (Rummagene). Names were converted to human gene symbols, whatever the organism studied; row order is not kept.

Column: fgene-13-818994.nxml--Cell_Type
Caption: p-value from two-sided t-test, and also q-value derived from the Benjamini–Hochberg FDR correction procedure (**Table 3**)  TOP genes positively correlated with RIMKLB in CRCAKT3MPDZPKD2MAP1BLHFPL6MEIS1DNAAF9BNC2TNS1SLIT2FBXL7AMOTL1DZIP1HEG1ARHGEF25PTPRMZEB1FILIP1MCCJAM3TUBSTON1WHAMMP2JCADSALL2
Genes (30): CCR7, CD2, CD3E, CD68, CD79A, CD8A, CD8B, CSF1R, HLA-DPA1, HLA-DQB1, HLA-DRA, IL10, IL13, IL17A, IL21, IRF5, KIR2DL3, KIR2DL4, KIR2DS4, KIR3DL1, KIR3DL2, KIR3DL3, MS4A4A, MT-CO2, STAT1, STAT4, STAT5A, STAT6, STIM1, VSIG4

Column: fgene-13-818994.nxml--Correlated_gene
Genes (24): AKT3, AMOTL1, ARHGEF25, BNC2, DNAAF9, DZIP1, FBXL7, FILIP1, HEG1, JAM3, JCAD, LHFPL6, MAP1B, MCC, MEIS1, MPDZ, PKD2, PTPRM, SALL2, SLIT2, STON1, TNS1, TUB, ZEB1
